Paper: PMC4725690
Source: Rummagene, which extracts columns of genes from supplementary tables. Genes are given as human symbols even where the study used another organism, and not in the table's order.

Column: jmdh-9-007.nxml--Subtype_and_gene
Caption: pathology, and genetics had been simplified and described by Bird and is summarized in **Table 1**  Overview of CMT clinical type and genetic subtypesPMP22MPZLITAFEGR2NEFLMFN2RAB7ATRPV4GARSHSPB112q12-q13GDAP1HSPB8AARSDMNDYNC1H1LRSAM1IGHMBP2DNAJB2MARSUnknownDNM2YARSGNB4MTMR2SBF2SBF1SH3TC2NDRG1PRXHK1FGD4FIG4LMNAMED25GJB1Xp22.2AIFM1PRPS1PDK3
Genes (27): AARS1, AIFM1, DNM2, DYNC1H1, EGR2, FGD4, FIG4, GDAP1, GJB1, HSPB1, HSPB8, IGHMBP2, LMNA, LRSAM1, MARS1, MPZ, MTMR2, NDRG1, PDK3, PMP22, PRPS1, PRX, RAB7A, SBF1, SBF2, SH3TC2, TRPV4

Column: jmdh-9-007.nxml--Unnamed_5
Genes (34): AARS1, AIFM1, DNAJB2, DNM2, DYNC1H1, EGR2, FGD4, GDAP1, GJB1, GNB4, HK1, HSPB1, HSPB8, IGHMBP2, LITAF, LMNA, LRSAM1, MED25, MFN2, MPZ, MTMR2, NDRG1, NEFL, PDK3, PMP22, PRPS1, PRX, RAB7A, SBF1, SBF2, SH3TC2, SYNM, TRPV4, YARS1
